Source: Rummagene, which extracts columns of genes from supplementary tables. Genes are given as human symbols even where the study used another organism, and not in the table's order.

Genes (6): CBL, DTX3, HGF, IL3RA, NPM1, TP53
Column: 41416_2024_2642_MOESM1_ESM.pdf-0-Unnamed_0

Genes (12): CBL, DTX3, FGF7, GNG7, HDAC5, HGF, IL3RA, KMT2D, MED12, NPM1, PPP3R1, SMAD2
Column: 41416_2024_2642_MOESM1_ESM.pdf-0-Unnamed_1

Genes (8): CBL, DTX3, HDAC5, KMT2D, MED12, NPM1, PPP3R1, TP53
Column: 41416_2024_2642_MOESM1_ESM.pdf-1-Unnamed_0

Genes (6): CBL, DTX3, HDAC5, NPM1, PPP3R1, TP53
Column: 41416_2024_2642_MOESM1_ESM.pdf-1-Unnamed_1

Genes (9): CREB1, CXCL1, F13B, GDF15, ICAM1, ING5, LGR5, RASSF8, ZEB2
Column: 41416_2024_2642_MOESM2_ESM.pdf-2-SALL4

Genes (9): ACKR3, CD274, CD44, CXCR4, HK2, LATS1, NR1H4, PRC1, ZEB1
Column: 41416_2024_2642_MOESM2_ESM.pdf-2-GFAT1

Genes (8): CIP2A, CXCR1, LGALS4, PADI2, PINX1, ROR1, SERPINE1, SOX2
Column: 41416_2024_2642_MOESM2_ESM.pdf-2-MTDH

Paper: PMC11059174
